Paper: PMC12167340
Gene lists read by software from the paper's tables and supplementary files (Rummagene). Names were converted to human gene symbols, whatever the organism studied; row order is not kept.

Column: 10238_2025_1748_MOESM7_ESM.xlsx-前500个差异性转录因子_TCGA-gene
Genes (493): STAT2, DMRT1, POU6F2, AHCTF1, PRDM8, GATAD1, ZNF92, HOXC8, RFX4, ETV7, ZNF224, ZNF260, ZBTB41, FOXH1, TFAP2E, KLF8, LYAR, FOXD4, ZNF616, YY2, HMGA2, HAND2, TFEC, HOXC11, ELF5, ZNF683, SIX3, BATF2, LCOR, ZBTB46, SOX11, SP5, RUNX2, ANKRD30A, ZNF169, AHR, ZNF26, MXD3, SOX13, CSRNP1, ZNF7, TLX2, PARP12, SALL4, LHX1, RUNX3, HOXB9, TCF7, HOXC10, NR0B1, FEZF1, FOXD1, SPZ1, TEAD4, HES6, ZNF283, SOX12, EN1, MYCN, POU5F1, GCM2, PRRX2, EOMES, ZNF814, TLX1, HOXD13, NKX2-5, PLSCR1, FOXI3, FOXB1, KLF15, SOX4, ZNF443, ZBTB33, RELB, TBR1, PRDM14, NFKB2, ZNF716, ZNF66, EVX1, ONECUT2, PAX8, ZMIZ2, PKNOX2, TP53, HNF1B, TFAP2A, FOXD3, GATAD2A, ZNF587, WT1, ZNF692, ZSCAN4, HOXD9, ZNF80, ADNP, ZSCAN16, FOSB, ZNF485, ZNF251, ZNF473, SOX15, CTCFL, FOXD4L5, ZNF799, HOXA4, NFXL1, SP8, TBX19, ZNF286A, SIX1, KIAA1549, ASCL5, ZNF572, PAX3, HHEX, PAX5, MIS18BP1, TFDP1, ZNFX1, ZNF623, L3MBTL3, TOX3, KLF16, MYOG, HMGA1, NSD2, ZNF696, PRDM13, MLXIPL, GTF3A, NFYA, SREBF1, ZNF28, ATOH8, E2F3, OVOL3, ZBED6, ZSCAN18, ZGLP1, ZNF611, TAL2, ZNF749, ZNF182, E2F6, HOXA1, HLX, CAPN15, EGR4, TBX15, PRDM12, BARX1, OTP, BATF, ZBED4, MYBL2, TFDP3, OLIG2, TCF3, NPAS4, TFAP4, TEF, RAX, RUNX1, LEF1, SOHLH1, HIF1A, ZNF697, SMAD6, ZNF468, IKZF3, ZNF514, FOXE3, FOXP3, ZBTB12, PLAGL2, ZNF808, SSRP1, ZNF121, ZNF723, ZNF792, ELK1, PHOX2B, ZNF195, ESRRB, ZBTB39, PBX4, ZNF318, NR5A1, ARID3A, ZFP64, GLI1, ZNF117, BHLHA9, FOXD4L6, WDHD1, SHOX, IRF3, FOXJ1, RFX7, ZFP69B, PROX2, FOXD4L3, HOXA13, BCL11B, AFF3, ZNF497, POU1F1, ZNF850, ZNF107, SOX9, FOXI2, ESRRG, ZNF560, CREB3L1, VAX2, ZNF789, DMRTC2, ZNF600, FOXD4L1, ZNF711, ZNF320, ZNF81, GBX2, SETDB1, MECOM, TGIF1, DNAJC2, ZIC5, MSX1, NME2, NEUROD2, PAX2, E2F2, ZNF670, HOXB13, HOXB7, ZBTB7C, ZNF200, HOXD11, SMARCC1, HLF, ZNF774, ZNF705A, SOX21, ZNF761, DLX6, EMX1, BARHL1, DLX4, KLF4, PAXBP1, ATOH1, HOXA10, FOXF2, ZNF281, ZNF536, CPEB1, ZNF736, ZKSCAN1, ZNF587B, ARID3C, GLIS3, ZNF813, ZBTB16, ZNF22, ZNF469, KLF2, FOXD4L4, HESX1, ONECUT3, ZNF239, SP140L, NR2C1, HEYL, ZNF90, ZNF93, ETS1, SATB2, ZNF267, LIN28B, DRGX, SPIC, ZNF471, ZBTB24, E2F7, FOXP2, POU3F2, CRX, LBX2, ZNF184, ZNF165, ZNF860, ZNF146, ZNF30, PLEK, ZNF385B, ZBTB35, ZNF841, LBX1, GBX1, HOXD10, ZNF721, HOXA9, MYRF, HES4, SHOX2, HOXC6, FOXF1, ZNF597, HOXC12, ZNF695, BATF3, ZNF217, AR, HIF3A, LHX9, SP110, ZNF3, ZNF556, TBX4, RFX3, ZNF678, IRF7, ZNF729, NFE2L3, ZNF730, RCOR2, FOXL2, THAP12, BMAL2, ZNF878, HNF1A, ZNF486, TCF23, PAX7, ZNF700, MSX2, MYB, ZFP62, SNAI1, YEATS4, FOXC2, FOXP4, ZNF518A, ZNF280B, ZNF280A, ELF3, HOXC13, ZNF322, ZNF284, PDX1, ZNF69, FOXN2, POU4F3, ZBTB8B, HOXA11, CDC5L, HMGB2, ZNF114, PRDM9, ZNF525, SOX14, LHX3, PHOX2A, E2F5, NKX6-2, NR6A1, SP7, PMS1, DMBX1, TFAM, FOXD2, SCRT1, IRF8, STAT1, ZNF816, FOXC1, ELK4, FOXS1, ZNF783, ZNF888, POU5F1B, HMGB3, CREBZF, TSC22D3, E2F8, GATA3, ZNF138, AIRE, ZSCAN5A, ZNF707, ZNF544, NR5A2, PHTF1, ZNF215, ZSCAN10, ZNF765, KLF1, TCF19, MSC, FOXR1, ZNF701, ZNF780A, VSX2, ZNF367, ID4, ASCL2, CENPS, ZNF99, PROX1, DMRTA1, ZFP41, SIX4, LHX4, SALL2, E2F1, ZNF74, GRHL2, ZNF223, ZSCAN5B, CBFB, NR2E1, ZNF484, ZIC2, ZNF280C, REPIN1, TGIF2, HOXC9, BHLHE41, VAX1, KLF9, CENPA, NKRF, ZNF618, HOXB6, ZNF551, YBX2, EN2, SNAPC4, LHX2, ZNF724, GCM1, ZNF124, HNF4A, CDX2, PGR, ETV4, MNX1, HEY1, FOXM1, ZNF669, HOXD12, RAX2, PTF1A, HIC2, FOXL1, MESP1, MESP2, ZNF480, PEG3, OTX1, ZNF713, ONECUT1, IRF9, SALL3, POU2F1, PRRX1, ETV6, AFF2, LMX1B, HMGXB3, ZFP42, ZNF845, SOX17, SP6, ZSCAN5C, ZNF680, ZIM3, ETV5, POU2F3, MEF2B, FAM170A, RFX8, RXRG, LTF, LIN28A, GFI1B, RBAK, RAG1, TERB1, TULP4

Column: 10238_2025_1748_MOESM8_ESM.xlsx-GSE78523TF_data-Symbol
Genes (18): CREB3L3, MYRFL, NR1I2, FOXA2, HOXA13, NKX6-2, VDR, YBX2, HNF4A, SOX21, HOXB6, ZNF488, NEUROG3, IRF4, ONECUT2, CDX1, HOXB5, CDX2
